Paper: PMC8939003
Gene lists read by software from the paper's tables and supplementary files (Rummagene). Names were converted to human gene symbols, whatever the organism studied; row order is not kept.

Column: mmc2.xlsx-siRNA_sequences-Gene_Symbol
Caption: Table S1. siRNAs used in this study, including data from the primary and confirmation IAV replication screens, related to Figure 1 and STAR Methods
Genes (105): BCL9L VCX2 WARS1 MX1 UBE2L6 EHD4 DDX60L BCL2L14 IFITM3 PNPT1 TCL1A BLZF1 SORBS1 PLSCR1 IFI6 LRRC40 OAS1 MARCHF1 RASGRP3 NUP54 REC8 CYTIP SUGP1 IFI44L ZNFX1 RAB27B PDLIM5 ELAVL2 NT5C3A MLKL CPEB3 SAMD9L EPB41 SAMD9 PARP12 OAS2 HERC5 FMO3 ENOX2 IDO1 NMI PARP14 SP140L OASL TMEM140 RABGAP1L ISG20 TDRD7 ZC3HAV1 SNF8 NOP53 CHMP1B PHF11 PARP9 SP100 OAS3 LPAR4 DTX3L SYVN1 RSAD2 TRIM4 LAP3 LDLRAP1 MASTL GMPR GBP5 RNF213 MT2A PATJ CD68 GIMAP6 RGS1 IRF9 VPS33A RPS27A HELZ2 HERC6 PHACTR4 UBA7 IFI35 ZCCHC2 SP110 SPAM1 XAF1 PARP11 UBQLNL SH3TC2 VPS13B GBP1 RTP4 TRIM14 ARL15 IFI27 ZC3H7B PSMB10 RFPL2 TRMO IRF2BPL DDX60 TRIM38 IFI44 FARP1 ADAP1 USP18 TRANK1

Column: mmc2.xlsx-primary_screen-Gene_Symbol
Caption: Table S1. siRNAs used in this study, including data from the primary and confirmation IAV replication screens, related to Figure 1 and STAR Methods
Genes (98): FMO3 SUGP1 ELAVL2 MT2A PARP11 SAMD9L PHACTR4 FARP1 DTX3L UBE2L6 PNPT1 HERC5 IFI27 SP140L SH3TC2 IFI44 GBP1 SP100 NUP54 EHD4 OAS2 IFI35 UBQLNL OAS3 DDX60L MARCHF1 MASTL CD68 UBA7 LRRC40 BCL9L BCL2L14 RABGAP1L ADAP1 IFI44L HERC6 PHF11 TMEM140 PARP9 CYTIP CHMP1B VCX2 RGS1 ISG20 TRANK1 PLSCR1 ZC3H7B LDLRAP1 XAF1 ENOX2 TCL1A LPAR4 ARL15 SPAM1 TRIM38 OAS1 SP110 TRIM4 PSMB10 OASL RFPL2 LAP3 PARP12 PATJ PDLIM5 TRIM14 MLKL REC8 SAMD9 GBP5 RASGRP3 IRF2BPL IDO1 CPEB3 TRMO DDX60 NT5C3A VPS13B TDRD7 ZCCHC2 USP18 BLZF1 RSAD2 SYVN1 NOP53 GIMAP6 ZC3HAV1 IFI6 RTP4 GMPR RNF213 EPB41 NMI ZNFX1 WARS1 SORBS1 PARP14 HELZ2

Column: mmc2.xlsx-confirmation_screen-Gene_Symbol
Caption: Table S1. siRNAs used in this study, including data from the primary and confirmation IAV replication screens, related to Figure 1 and STAR Methods
Genes (22): TMEM140 ENOX2 USP18 NUP54 OAS1 RNF213 CPEB3 NMI GBP5 CHMP1B IFI35 PNPT1 SUGP1 IRF2BPL MLKL DDX60 OASL LPAR4 IFI44 RABGAP1L SH3TC2 ADAP1

Column: mmc3.xlsx-GFP_vs_RABGAP1L-Gene_Symbol
Caption: Table S2. Proximity-labeling proteomic analysis of RABGAP1L interactors, related to Figure 5
Genes (13): JUNB TCF12 RABGAP1L SYMPK XAB2 HELLS CCDC88A ZFP91 RAB27B IFI16 VPS33A LSM4 FAR1
